Source: Rummagene, which extracts columns of genes from supplementary tables. Genes are given as human symbols even where the study used another organism, and not in the table's order.

Genes (7): C4A C5 PSMD1 RPS5 C3 C6 C2
Column: 1744-9081-6-60.nxml--Subject
Caption: comprehensive research studies of neural processing of speech and prosody in children with ASD [9-**1**]  Participant characteristicsS1S2S3S4S5C1C2C3C4C5C6

Paper: PMC2965126
